Gene lists read by software from the paper's tables and supplementary files (Rummagene). Names were converted to human gene symbols, whatever the organism studied; row order is not kept.

Genes (68): APC ASXL1 ATM BLM BUB1B CBLB CBLC CDC73 CDH1 CDKN2A CDKN2C CHEK2 CYLD DDB2 EP300 EXT1 EXT2 FANCA FANCC FANCD2 FANCE FANCF FANCG FAS FBXW7 FH GATA3 HNF1A KDM5C KDM6A KLF6 MAP2K4 MEN1 MLH1 MSH2 MSH6 MUTYH NBN NF1 NF2 OCA2 PALB2 PHOX2B PIK3CG PMS1 PMS2 PTCH1 PTEN SBDS SDHAF2 SDHB SDHC SDHD SETD2 SMAD4 SMN1 SOCS1 STK11 SUFU TET2 TNFAIP3 TP53 TSC1 TSC2 VHL WT1 XPA XPC
Column: MOL2-16-333-s004.txt--AME
Caption: the TCGA database (https://portal.gdc.cancer.gov/exploration?filters; TableS1; the selected tumor suppressor genes are listed in Table **S2**)  Table S2. List of the identified head and neck squamous cell carcinoma (HNSCC)‐relevant 82 tumor suppressor genes that were used to search for potentially relevant genes on altered chromosome sections of the DTCs  Click here for additional data file

Genes (41): ALG3 BAX BCL2 BCL9 CCND1 CCND2 CCND3 CREB3L2 DNAJC19 EGFR EIF5A2 ERBB2 EREG FGF3 FGF4 FGFR1 FGFR2 FGFR3 GNAQ IGF2BP2 JAK2 JUN KDM5A MALT1 MDM2 MET MYB MYC MYCL MYCN NFIB NFKB2 NMD3 NOTCH1 NOTCH2 OCA2 PDE4DIP PDGFRA PIK3CA RAD51B RAF1
Column: MOL2-16-333-s005.txt--AH
Caption: because of the large number of genes located in the altered chromosomal regions (Fig. **S1**)  Table S1. List of the identified head and neck squamous cell carcinoma (HNSCC)‐relevant 54 oncogenes that were used to search for potentially relevant genes on altered chromosome sections of the DTCs  Click here for additional data file

Paper: PMC8763651
